Paper: PMC7477342
Gene lists read by software from the paper's tables and supplementary files (Rummagene). Names were converted to human gene symbols, whatever the organism studied; row order is not kept.

Column: fgene-11-00993.nxml--Target_mRNA
Caption: high glucose concentration in vitro, and in rodent models with diabetic nephropathy in vivo (**Tables 3A**)  Effects of changes of miRNA expression levels on podocyte injury in diabetic nephropathy in vitroVEGFASIRT7Wnt/β-catenin pathway and the TGF-β1/Smads pathway. PTENPPAR-γHDAC4Spry1 TTPMTDHNotch 1, Jagged 1, NICD, Hes 1, Hey 1Notch1, Jaggged1Msk2 VEGF-ATNF-αBcl-2Notch1CD2APAPOL1PTENHO-1NOX4E2F3TRIAP1TLR4
Genes (13): APOL1, BCL2, CD2AP, E2F3, HDAC4, HMOX1, MTDH, NOX4, PTEN, SIRT7, TLR4, TRIAP1, VEGFA
